Paper: PMC5966823
Gene lists read by software from the paper's tables and supplementary files (Rummagene). Names were converted to human gene symbols, whatever the organism studied; row order is not kept.

Column: NIHMS834845-supplement-Supplementary_Tables.xlsx-ST2-Unnamed_1; NIHMS834845-supplement-Supplementary_Tables.xlsx-ST2-Unnamed_6
Caption: and **Supplemental Table 1**
Genes (20): ZNF354C, KLF7, SREBF2, KLF6, KLF4, SP1, KLF2, EGR2, KLF10, KLF3, KLF15, MEF2C, KLF13, AHR, KLF5, ARNT2, SP2, KLF16, KLF8, ARNT

Column: NIHMS834845-supplement-Supplementary_Tables.xlsx-ST5-Unnamed_14
Caption: and **Supplemental Table 1**
Genes (843): MCU, KALRN, PRKCB, ZNF445, EBLN1, DSCAM, FBXO15, CHGB, BLOC1S6, NBEA, CHN1, AHCY, SOX5, DYSF, SYT4, PDIA6, VPS37B, CDH10, SCG3, MYBPC1, GPM6A, ABT1, DDX18, JARID2, LRRC4C, CERS6, MSX1, SMARCA2, TSN, RNF103, ARHGEF12, AKAP13, RHOT1, DYNC1I1, PCP4, CASZ1, ABI1, FABP6, IYD, RNF144A, NOX4, ERC2, FBL, SLC5A2, TSNARE1, MYRIP, KLHL29, SLC25A26, NAA20, MRPS25, E2F7, UIMC1, FRMD4A, RBFOX2, PDZRN4, NCKIPSD, CSRNP3, KMO, TMED9, RBBP9, SLC9A6, CDC16, ZNF624, RADIL, C2orf69, EPHB3, OLFM4, ARPP19, NBPF1, SRFBP1, ERCC2, BRSK2, ADGRB3, MAST2, TRAF3IP3, OTOGL, PIK3CG, LGALS2, MTIF3, TEX14, MPDZ, C5orf34, FNDC3A, DGKG, HRH4, EPHB4, TSC22D2, RALYL, SLC7A8, IFIT3, ZFYVE27, ARAP2, EVL, JCAD, POLR1E, HSD17B10, WNT2, SGIP1, SPRED1, H2BC13, FAAP20, IDUA, HDAC8, CLU, MSRA, RIMBP2, COL6A1, LSG1, LRATD1, ZNRF3, NPY, COBLL1, ZNF331, LRRTM4, WASF3, PCDHGA10, NUDT11, NOL4, ARHGEF3, RIIAD1, ROBO2, IDH3B, ZBTB18, OSBPL9, SST, POLR2J2, HBQ1, RIN2, PLEKHG2, BAG6, SCGB1A1, GABRA3, ATP2B2, TEX44, KLHL5, FBXW7, GNG2, MBTPS2, CACNG3, DPYSL3, SNRPN, TSSK6, NCS1, CDC42BPA, WDR36, PNMA8B, PIP5K1C, ZNF770, OCA2, GALNT4, TSPYL5, KCNH7, TRIO, RABGEF1, DHFR2, GADD45A, IFT56, MDM4, USP29, CCNB1IP1, RPP30, OCRL, MAGED2, LGI4, FHOD3, LPCAT3, GOLM2, SKIC8, ATP2B4, MEF2C, KIF22, RXFP1, HEXIM1, LMO7, GNS, PCDHB5, TMEM8B, ENPP4, KLHDC8A, FGF12, RBM24, INPP5F, ARID3B, MACROD1, TTC33, PDYN, GCNT1, PLCH1, MRPS24, TYW2, UTRN, UBE2U, UBXN11, ARMC1, TMEM242, PEAK3, SCHIP1, LRRC8B, YEATS4, OBI1, FLRT3, RAB3C, ATAD3B, PDP2, MCTP1, PGAP3, YARS2, GIT2, SH3GL2, NME4, DLG2, SEC14L1, C14orf93, ENSA, LIAT1, SETD3, PALS1, RAD54B, FMNL3, SLC2A13, NLGN1, PSD3, AKAP6, SNAI2, CDH9, USP42, CEBPG, GPR6, PPCS, SCN3A, ASB1, AKAP5, SOWAHD, ANG, KLHL32, AUTS2, SLC4A10, PBX1, RBFOX1, TMCC1, SNX7, IFT52, ZW10, APLP2, AFMID, PACSIN1, MINDY2, DENND2B, B3GNT9, ATXN7, MARCHF3, TTLL9, SGK1, CCDC170, SERTAD2, YPEL1, ITM2B, RPUSD2, PEX5L, TMEM108, RABGAP1L, MED30, SUCLG2, CACNB2, UNC13C, NAF1, ZNRF4, TMEM200A, R3HDM1, TBL1XR1, TOP2B, RPL32, LDLRAD4, ZSWIM5, CTNND2, SCN2A, STMN1, KCTD15, PYDC2, CD200, CENPX, TMEM50A, FAS, MTPAP, TANGO6, SEPTIN5, QTMAN, RBBP6, MAP3K3, CDK7, GPR52, RTN4, HLA-DMA, PWWP3B, DAAM1, SPATS2L, KCNAB2, ZNF354C, SMYD3, HLA-DRA, ACADVL, SH3PXD2B, METTL22, MAP4, SPIN1, HSDL2, PKN2, IKZF2, TMEM267, TENT5B, FZD9, FRMPD4, ARHGAP28, PCDH7, ENO1, SERP1, HDIP1, CST7, NCAPD3, PROKR2, FBXL14, FBLN5, MRTFB, NELL2, TECTA, POLG2, BAG3, NSUN6, CCDC3, UPF2, BDH1, FERRY3, GCNT2, TYRO3, IL1RAP, ULK4, HASPIN, CGA, RTF1, RASSF8, CCDC66, BEND7, ISX, RNF207, DNAJC5, POMGNT2, OLFM3, NUDCD1, TIMM17A, RASD2, CNKSR2, EED, SLC39A9, KIF3A, APH1B, ARSJ, KDM3A, HAPLN1, THSD4, CBX5, ARL4A, PPP1R37, GARNL3, GPX6, DSCC1, TEX29, PRL, CUL7, WDR97, MYT1L, NTRK2, ENTREP2, FAM107A, CFAP44, SLC16A8, C17orf67, CREB5, ZBTB38, MYO15A, DUSP5, RBM20, RARB, ASIC1, MEGF9, ATF7IP2, CTNND1, DDX19B, PTPRD, THUMPD2, NSL1, NOTCH4, NUB1, MN1, CPEB3, CHST15, SRPK2, DARS1, ROBO3, PPP2R5C, FAM13A, CCDC54, EPHA4, SV2B, CRACDL, PIK3R3, TMC7, ZNF23, PTS, CAP2, GALNT2, LRRC49, ZFP36L1, PLS3, SLF1, KRT78, KCNH8, OGA, ASTE1, WDR88, ERCC8, CABCOCO1, FOXG1, BCL6, CALB1, RAD21, SLAIN1, CRIP2, EEIG2, SLC39A10, CNNM1, PRKAB1, MEP1B, BDP1, ERCC4, ERCC6L2, FBXL18, CCDC102B, ATG2A, CALCRL, HIVEP1, CHST13, RIT2, CDC42SE2, IRF2BPL, UBAC1, EPC1, PAFAH1B1, TYRP1, NETO1, TAFA1, MGAT5B, CCDC144A, ADGRD1, SPRYD4, GFOD1, NICN1, KLHL4, ZNF835, MOGS, KCTD12, PRNP, ITGB3BP, MARCHF1, CENPC, BTBD10, SCAND3, ZDHHC4, SMIM18, MFSD6, DHX40, CDH12, SLMAP, PPP1R15B, TMEM161A, LRRTM2, ZNF41, CHST7, DCP2, SMLR1, PDZRN3, RAD18, CD44, DOCK9, SAMD13, RUNX1T1, TNIK, FAM47E-STBD1, GSTM1, RBM27, BTN3A2, ATF7IP, NR2E1, PLEKHA5, CHL1, RMI2, ZDHHC7, ZNF608, NOVA1, COMMD8, EFCAB13, GPR63, CRYBB2, CUL4B, FAM13C, C1orf159, DPP10, MTUS1, OXGR1, LRRC23, KCNA4, KLHL42, SMIM24, PDGFRL, GRAMD2A, TCF12, TSPYL4, MAGEH1, CGGBP1, GLB1L3, RAP1GAP, DNAJC13, PSMD14, RNF19A, UTS2R, YEATS2, STOX2, SENP7, PLAUR, TMEM231, C5, PLEKHA1, PAM, PPIG, RNF146, MID1, NRSN1, TRIM32, GON7, PPFIA2, CHURC1-FNTB, COBL, PHC1, RERE, SPMIP3, ALDH1L1, OSBPL11, CCL25, CWF19L1, CLSTN1, TTI2, MGST3, LRRC9, DTNA, MRPS11, ARHGEF7, MFSD2A, OSBPL1A, NYX, ALKAL2, NTSR1, HDAC4, TMEM158, PAK5, RAPGEF2, TANC2, NPFFR2, PRDM7, SPATA18, PCBP2, ALDH1A3, SLC30A6, CFAP52, ING3, CSF3R, RAP1GAP2, NDST4, ENAH, LRRC39, ZNF347, TOGARAM2, MEF2A, P4HA1, UNC13D, MED16, PDGFA, NDP, GRHL1, VWA3B, RGS4, ABCB6, PDE4B, GPR22, RIN3, COMMD6, SPECC1, SGCD, GABRG2, ZNF143, ADGRL2, CHD2, CACNA1A, SYNPR, CDH18, GFI1, OSBPL8, STK32C, ZNF184, PPP1R10, NEK4, C3orf80, SLC22A7, LRRN3, AGPAT4, WASF1, NFKB1, MTA1, KCNE3, EXOSC10, PDE4DIP, GLB1L2, KIF2C, IQCJ, CREBBP, KDM2A, PALM2AKAP2, FOXN3, MORF4L1, DLGAP1, PPP1R2, SOCS3, POT1, TIAM1, SCG2, LARGE1, TAFA2, RNF111, TRPM3, KANSL1, LYPLAL1, VPS33A, RMP64, ATE1, SPG7, CPNE3, NDST3, HNRNPA2B1, PLET1, MUC20, PCNX4, GABRA1, TRIB1, RPS24, DPP9, HECTD1, MKLN1, DGKI, ANK2, RAVER2, CCBE1, HECW2, ZNF354A, EPCAM, PTPRR, CEBPZ, SYTL2, RRAGB, SSR3, ANKFN1, TOR1AIP2, F13B, GPR176, PLA2G4C, CXXC4, RWDD1, TBC1D14, DRC8, PCDH19, B3GALT2, LCA5, SYT13, NR5A1, HELQ, KBTBD8, LY6G5C, PARP1, ZSCAN23, HMGN5, ZFYVE28, ANK3, FAXC, PLCB1, KDM2B, C2orf80, GDAP1, ECHDC3, KDM6A, NEUROD6, COL4A1, HOXC5, ZNF362, CCDC8, ARID4A, CCKAR, ADAMTSL2, ADAP2, PHTF2, SOX17, PSCA, ANKRD18A, LINGO2, RIPK2, GCFC2, RPL22, RTN3, RSRP1, DMD, PPAT, PRKG1, BCL11B, PARP11, AGFG1, TRIP11, FOXP1, COX18, VPS50, PRR16, ZYG11B, ANKRD6, IL16, ZNF614, METRNL, MYH9, LIPT2, HERC4, BOD1, SOSTDC1, QKI, BAZ2B, IGF1, DGKB, SYT6, DIS3, ZNF583, RPL7, PDE1A, KCNMB4, PSIP1, EIF4H, KATNIP, ARHGAP32, PLEKHO1, INTS4, PCED1B, ATAD5, B3GLCT, MTFR2, KIAA2013, FBXO34, TRAK1, NEBL, TIAM2, TSPAN7, ADGRL3, PTX3, NMT1, DCHS2, TMEM17, PRPF6, TUT4, EEPD1, NLGN4Y, FGF18, BRCC3, RAPGEF6, APOBEC1, TTC8, GYS2, PTPRK, RPS26, SATB1, RPL41, CAB39L, PTPN18, ZFPM2, IPCEF1, REG3A, ARPP21, TFG, RANBP9, ADRB1, PLPPR4, NDUFS4, PRKACB, CELF6, EXOC2, HSPA6, EZH2, TMEM67, HSPB3, SH3BGRL2, SLFN11, PCBD1, SYBU, GPR68, GALC, PTPRA, CHD9, WDR47, GAL3ST1, DLG1, YWHAB, ATRX, EPB41L5, GRIK4, PRDM2, AURKC, NLK, AGFG2, FAM168B, ALPL, JAK3, DMGDH, GIN1, SLC12A2, AMOT, HHAT, PGAP1, TCF4, H4C8, BST2, ZNF675, KLF10, KDM4B, HDAC9, UNC5C, CLASP2, FBXW11, NPY5R, LMTK2, PRR23E, PDE4D, RFC3, MAP2

Column: NIHMS834845-supplement-Supplementary_Tables.xlsx-ST5-Unnamed_15
Caption: and **Supplemental Table 1**
Genes (924): CENPC, BCL6, KCTD12, IL16, ZSCAN23, TMEM267, TIAM2, MEGF9, GOLM2, RNF103, ANG, ATAD3B, C5, EPC1, ABT1, TRIM32, ABCB6, KRT78, DUSP5, MN1, CSRNP3, RTN3, NEUROD6, TSC22D2, CHST7, EXOSC10, RAPGEF2, SEMA3A, FBXW11, OSBPL8, RBBP9, POLR1E, SEC14L1, MOB1A, LPCAT3, PDYN, ARHGAP32, ANKRD18A, INPP5F, MRPS11, KLHL4, ENO1, PWWP3B, OCA2, FAS, PSCA, LRRC23, CWF19L1, DGKG, PCBD1, ERCC4, ENTREP2, SLC22A7, SCG2, ITM2B, NR2E1, ZDHHC7, TEX14, RAB44, MAGED2, KCNJ18, SYTL2, NPFFR2, KIF3A, HMGN2, GCNT2, RBM20, CACNG3, FGF12, ATP2B4, CUL7, TMC3, RBFOX2, ISX, KIF2C, NAF1, RIPK2, H2BC13, PCDH19, ALPL, YPEL1, LSG1, TUT4, USP42, ZNF184, GABRG2, KANSL1, HHAT, RBMS2, BDP1, PTPRK, PRL, TSPYL4, RTF1, TMEM18, ARHGEF12, TANGO6, NTSR1, NRXN3, GNG2, MSX1, ULK4, PCP4, TMEM50A, PIK3CG, CXXC4, ERC2, HERC4, IPCEF1, RAPGEF6, OSBPL9, TYRP1, CLASP2, TGFB3, BTBD10, RNF146, MYH9, SNX7, RNF223, PDE4B, NFKB1, YWHAB, CDC42BPA, GPM6A, CST7, PGAP3, OTOGL, SLFN11, KCNMB4, DDX18, EID2, PSIP1, ZNRF4, TMEM161A, FYRD1, PARP11, UBE2E2, JARID2, ROBO3, HELQ, CHD9, ZNF354C, IKZF2, WASF3, OGA, TRIO, AKAP13, GNS, MEF2C, LCA5, FERRY3, DCAF5, KALRN, ASIC1, ZNF852, LIPT2, TYRO3, CA8, FAM47E-STBD1, VPS50, EHF, IL1RAPL1, ZNF331, HMGN5, SYT4, CCDC66, WASF1, RBFOX1, HNRNPA2B1, IFIT3, RPL22, SSR3, TANC2, LYPLAL1, TEX44, RPL32, TMCC1, ING3, PAM, NMT2, REG3A, KLHDC8A, FBXO15, MFSD6, DSCAM, PTGR3, F13B, PRPF6, ALDH1A3, PTPN18, CHST13, USP29, PPAT, PCED1B, DGKB, B3GALT2, ATP2B2, CGA, P4HA1, BRCC3, PRKCB, ATF7IP, MOGS, PIK3R3, PCDHB5, MTPAP, ZNF608, IYD, SLC4A10, PPIG, POLR2J2, JAK3, CELF6, CNKSR2, TSPAN7, HOXC5, GABRA3, RHOT1, WDR88, PTS, ADGRL1, SLF1, CLU, HSD17B10, B3GNT9, IRF2BPL, SYT17, MAP4, KCNE3, ARID4A, RNF207, IFT52, PKN2, UBXN11, ZFYVE28, HEXIM1, CDK7, MAP3K3, MID1, SLC2A13, METRNL, WNT9A, STXBP5, CALCRL, AKAP6, CDC16, SLC39A9, CTNND1, HECW2, DCHS2, ZSCAN26, FAM168B, FABP6, MRPS24, RPS26, SPECC1, LRRN3, NEBL, GCNT1, KBTBD8, ENPP4, SATB1, PALM2AKAP2, NLGN4Y, ERCC2, TRIM44, MAST2, EEIG2, MGAT5B, EVL, RAP2A, CCDC170, DENND2B, HDAC4, RIN3, SPMAP1, PHTF2, DIS3, CACNA1A, LRATD1, SUCLG2, ITGB3BP, ZFYVE27, ATRX, RGS4, CCDC144A, GPR22, RRAGB, MSRA, CCDC54, RIIAD1, CREBBP, CRYBB2, LMTK2, TAS1R3, AGFG1, MORF4L1, ZDHHC4, CSF3R, E2F7, DNAJC5, GPR52, SCN3A, IL1RAP, NLK, RSRP1, FAM107A, GCFC2, SLC30A6, RPL41, PCBP2, PACSIN1, RPUSD2, SLC16A8, DCP2, FAXC, RASSF8, CHGB, LARGE1, VPS37B, SRPK2, TTC8, MYBPC1, MED30, RPL7, GIN1, GIT2, HIVEP1, PPCS, SPRYD4, DDX52, KCNAB2, EPHB4, CTNND2, TMEM67, ZC3H12D, PLCB1, NMT1, HLA-DRA, CALB1, MAP2K1, UNC5C, FLRT3, YARS2, NBEA, CERS6, PDZRN3, LMO7, NETO1, SMIM18, TEX29, TSPAN33, ZNF614, MBTPS2, ENAH, NDUFS4, PDGFRL, ZNF362, ZNRF3, SLC7A8, MYRIP, SOCS7, KMO, GRHL1, CHN1, KDM2A, NUDCD1, ERCC8, ERCC6L2, C3orf80, TSLIG3B, WDR36, CFAP52, CGGBP1, MTA1, SV2B, RAP1GAP, RMP64, IDUA, FAM90A10, PDGFC, ZFPM2, MED16, ATF7IP2, FBXL18, SPMIP3, TECTA, HDAC9, PRDM2, PLA2G4C, GAL3ST1, CHD2, CCDC8, NELL2, RADIL, ST6GALNAC5, NYX, SERP1, CEBPZ, OCRL, LINGO2, PCDH7, NPY, SGIP1, ARPP19, NDP, RBM27, AGFG2, GDAP1, SOX17, HLA-DMA, MACROD1, MLLT11, DPYSL3, GARNL3, GPX6, TAFA2, C17orf67, SLC25A26, AGPAT4, ZNF143, ADGRL2, TSPYL5, DLGAP2, PRR16, PROKR2, PLEKHA1, NRSN1, KLHL5, OSBPL11, KCTD15, LDLRAD4, TMEM8B, POT1, CDH9, MAP2, DPP9, TCAP, NSUN6, UNC13C, MEP1B, CBX5, PTX3, SRSF3, GPR68, TMEM108, VPS33A, PRRC2B, ALKAL2, GSTM1, ATXN7, ZBTB38, PEX5L, EED, NICN1, EPB41L5, RTN4, DYSF, RUNX1T1, BAG6, SRFBP1, QTMAN, PRDM7, SYT13, CLSTN1, PPP1R2, SP8, CFAP44, FBL, NOVA1, STOX2, HASPIN, VWA3B, NOX4, RAVER2, PTPRR, SCN2A, SCHIP1, COMMD8, STK32C, CHL1, ANKRD6, PRKAB1, KIAA2013, PGAP1, YEATS2, SLC9A6, PLAUR, CEBPG, XKR7, CCDC3, TIAM1, ZYG11B, SAMD13, OSBPL1A, TOP2B, COX18, PYDC2, LIAT1, BOD1, CACNB2, RBM24, RIMS2, ZNF41, UBE2U, PBX1, BRSK2, SERTAD2, CUL4B, RBBP6, NUB1, TENT5B, TOGARAM2, KLF10, PRNP, IGF1, NLGN1, PLEKHO1, RAB3C, RWDD1, TMED9, BDH1, NSL1, CCNQ, LRRTM2, CCNB1IP1, GON7, PDP2, HRH4, FBLN5, KIF22, SETD3, CDH18, MAGEH1, SMIM24, SYBU, PRKG1, NDST4, ZNF347, TYW2, TRIB1, PARP1, CDC42SE2, ASTE1, DRC8, ADGRD1, GALNT2, C1orf159, QKI, FRMD4A, SCGB1A1, PSD3, KLHL32, AKAP5, TMEM200A, METTL22, NUDT11, DNAJC13, ABCD2, GPR63, NME4, APH1B, PLS3, AURKC, HBQ1, TSSK6, PLEKHG2, PDE4D, PLCH1, C14orf93, TTI2, YEATS4, C5orf34, CCDC102B, RAD18, SNAI2, ASB1, SYT6, SPRED1, AP3M1, LRRC39, MPDZ, PPP1R37, HSDL2, CABCOCO1, NR5A1, NEK4, RANBP9, SOX5, ATE1, GALNT4, GRAMD2A, SH3BGRL2, MCU, BAG3, HDAC8, OTUB1, ZNF770, FOXG1, ZNF354A, PPP1R15B, SH3PXD2B, UPF2, SRP19, ARHGAP28, NTRK2, GNAQ, CCNDBP1, OBI1, ZNF835, SPIN1, TSNARE1, RPS24, DDX19B, ADRB1, ARL4A, GFOD1, UTS2R, AFMID, WDR97, PPFIA2, FZD9, PAK5, RERE, KLHL29, CNNM1, MCTS1, ATAD5, LY6G5C, PDZRN4, NOL4, PALS1, JCAD, WNT2, CPNE3, TRAK1, GABRA1, RPP30, ARPP21, TRIM71, MFSD2A, UNC13D, SPG7, EPHB3, DOCK9, ZNF624, LGI4, SNRPN, MUC20, SPATA18, ANK2, FAM13A, RAD21, TSN, PLEKHA5, PEAK3, RAP1GAP2, CRACDL, RXFP1, ADGRL3, PTPRD, EPCAM, EEPD1, FNTB, NDST3, KCNH8, ARSJ, CPEB3, PPP1R10, THSD4, APOBEC1, FBXL14, WNT1, DLG1, PRR11, ALDH1L1, ZBTB8B, EXOC2, HAPLN1, ARHGEF7, FOSL2, ECHDC3, GFI1, DMD, TCF4, OLFM4, KLHL42, SMARCA2, CTSV, MRTFB, RNF111, PRR23E, DYNC1I1, NCKIPSD, TRPM3, GRIK4, CD44, RIT2, ZFP36L1, SMLR1, NPY5R, ACADVL, SYNPR, PDIA6, KDM2B, TSC22D1, PLPPR4, FAAP20, PADI6, RALYL, OXGR1, BAZ2B, POLG2, BEND7, SLAIN1, ARMC1, FHOD3, MCTP1, EIF4H, RMI2, HSPA6, CDH12, FNDC3A, SENP7, TMEM231, DGKI, TMEM107, PHC1, EFCAB13, GYS2, MTUS1, DHFR2, TBC1D14, ROBO2, NTPCR, TMEM132B, HECTD1, TTC33, THUMPD2, LRRC8B, PSMD14, SCAND3, CRIP2, UBAC1, PPP2R5C, RNF19A, ADAP2, CD200, MTFR2, COL4A1, DAAM1, PRKACB, EPHA4, COMMD6, AHCY, GABARAP, DARS1, SKIC8, LGALS2, H4C6, EZH2, NBPF1, FBXW7, CDH10, FBXO34, BCL11B, RFC3, DHX40, KDM4B, CAP2, H3C6, PAFAH1B1, BTBD8, PDE1A, FAM13C, MEF2A, TRAF3IP3, SLC12A2, C2orf80, KDM6A, H4C8, STMN1, DLG2, CAB39L, PCDHGA10, R3HDM1, MYT1L, KCNA4, ZBTB18, PDE4DIP, SGK1, PIP5K1C, COL6A1, ZNF445, DMGDH, TFG, FOXN3, FMNL3, TMC7, ARHGEF3, COBL, FAM184B, ANK3, SLC5A2, CLVS2, HRK, TAFA1, HDIP1, SMYD3, DRGX, CCKAR, TMEM158, IFT56, GPR6, RABGEF1, GLB1L2, SOCS3, TRIP11, NXPH2, UQCC5, HECW1, POMGNT2, ABI1, HSPB3, DPP10, ADGRB3, SGCD, MGST3, BLOC1S6, ZSWIM5, ZNF23, ZNF675, RASD2, WDR47, ADAMTSL2, PLET1, MINDY2, SOSTDC1, EXT1, NCS1, LRRC4C, FOXP1, FRMPD4, EHD3, ALG10, SPATS2L, SCG3, ARAP2, RAD54B, ENSA, BTN3A2, FGF18, MRPS25, OLFM3, TOR1AIP2, PCNX4, SH3GL2, GLB1L3, SOWAHD, AMOT, IDH3B, MKLN1, DSCC1, ANKFN1, DLGAP1, APLP2, RARB, SPIN3, CCL25, CCBE1, INTS4, ZW10, NAA20, TNIK, NCAPD3, SLMAP, RIMBP2, GPR176, BST2, RABGAP1L, ZNF583, TMEM17, IQCJ, KATNIP, MYO15A, PTPRA, LRRC9, RNF144A, TBL1XR1, TCF12, SLC39A10, GADD45A, TMEM242, TTLL9, ARID3B, NKX1-2, EBLN1, B3GLCT, KCNH7, GGACT, MTIF3, UIMC1, NOTCH4, RIN2, PDGFA, UTRN, SEC22B, HNRNPD, ATG2A, DTNA, KDM3A, AUTS2, COBLL1, CHST15, SST, GALC, PNMA8B, LRRTM4, MDM4, C2orf69, CREB5, LRRC49, TIMM17A, CASZ1

Column: NIHMS834845-supplement-Supplementary_Tables.xlsx-ST6-Unnamed_14
Caption: and **Supplemental Table 1**
Genes (63): SP3, NAP1L1, EPHA3, MTIF3, MOGAT3, ZNF707, DEFB136, RNASET2, AHNAK, MT1F, LMBR1, RBFOX1, GRAMD2B, POLR2J2, RAB28, DDO, PRDM15, CHL1, MOG, ZFHX3, MYRF, POU3F2, ELN, TSPAN5, RGS3, ADAM2, FKBP5, MYO15B, ICE1, CHRFAM7A, LIPC, GNA14, BMF, ZNF79, ABHD12B, CYP27A1, FOXE1, LRRC4C, FBXO15, SPA17, GNPDA2, VAMP3, CPEB4, LITAF, DUSP26, SFSWAP, CWH43, P2RX2, PSMD14, LSM4, IRS4, ARHGAP24, PACSIN3, RFPL3, TCF3, ADGRG2, IRF8, MICAL1, ARHGEF16, LMF1, ZFAND3, ANKRD30BL, SENP8

Column: NIHMS834845-supplement-Supplementary_Tables.xlsx-ST6-Unnamed_15
Caption: and **Supplemental Table 1**
Genes (72): TSPAN5, PSMD14, CHL1, RFPL3, FBXO15, AHNAK, ELN, TCF3, GNPDA2, CYP27A1, LMF1, EPHA3, ELK3, SFSWAP, IRF8, OR8B4, FOXE1, ZNF707, LITAF, ADAM2, SPA17, MYO15B, MTIF3, PACSIN3, NAP1L1, DEFB136, MICAL1, LRRC4C, ANKRD30BL, FKBP5, PRDM15, ZFHX3, ARHGAP24, RAB28, CWH43, SP3, LMBR1, RGS3, ABHD12B, ADGRG2, MLLT1, ZNF79, VAMP3, POU3F2, LSM4, CHRFAM7A, ICE1, LIPC, GNA14, POLR2J2, UCP1, GRAMD2B, CCL3L3, IRS4, CPEB4, RBFOX1, NBPF11, DDO, BMF, PCDH10, ZFAND3, P2RX2, SENP8, TPTE, MOGAT3, CDC14C, ARHGEF16, MYRF, DUSP26, RNASET2, MT1F, MOG

Column: NIHMS834845-supplement-Supplementary_Tables.xlsx-ST10-Unnamed_5
Caption: and **Supplemental Table 1**
Genes (9): MEF2C, PER1, COA6, ZMYND8, AKAP10, SCFD1, ATP1B1, APOL2, GFOD1

Column: NIHMS834845-supplement-Supplementary_Tables.xlsx-ST11-Unnamed_5
Caption: and **Supplemental Table 1**
Genes (41): ANP32E, FAM107A, SPRED1, ZNF331, EPC1, HEXIM1, RPS8, NCKIPSD, RIN2, NEK7, TEX22, CPEB4, SYF2, PPP1R10, MYRF, CHD9, SMARCA2, FKBP5, TEX14, BTBD10, BTN2A1, TSC22D1, NFIA, TUSC1, NAXD, CLASP2, CLSTN1, HSPA6, RGS3, LRRC4C, MTUS1, ITM2B, FYTTD1, SLC15A4, PPP1CB, MRTFB, ZNF365, ARHGEF7, PES1, ANG, ARMC2
